Source: Rummagene, which extracts columns of genes from supplementary tables. Genes are given as human symbols even where the study used another organism, and not in the table's order.

Genes (6): ACKR2 CENPX DIO2 DIO3 MAB21L3 UBA7
Column: RA-008-C8RA00094H.nxml--No
Caption: (log S) and lipophilicity (log P) were predicted using the SwissADME web tool42 in **Table 4**  Structures and predicted pIC50 activity, log P and log S values of newly designed h-DAAO inhibitorsCoMFA13D1D2D3D4D5D6D7D8D9

Paper: PMC9079910
